Source: Rummagene, which extracts columns of genes from supplementary tables. Genes are given as human symbols even where the study used another organism, and not in the table's order.

Genes (55): ACLY AHRR ARID5B AXIN1 BLM CAPZB CCDC148 CCL18 CDYL CLDND1 CPOX DYNC1H1 FARP2 FGF23 FRMD4A FURIN GPR55 GRK3 HDAC4 HPS4 ITGAL JAML KAT2B MAP4K4 MIDEAS MKNK2 MPZL3 MYO1G NEK6 OR6X1 OTULIN PACS1 PDGFRB PIGV PLIN3 PRF1 PRKAR1B PRRC2B PTPRN2 RAB8A RARA RHBDL2 SLC4A8 SLCO3A1 SLX4 SSRP1 TAOK3 TECPR2 TERT TG TMEM45B UBXN11 ZAP70 ZCCHC14 ZMYND8
Column: KEPI_A_2030883_SM2256.docx-0-Supplementary_Table_1_Association_of_DNA_methylation_CpG_sites_with_social_determinants_of_health_factors_in_survivors_of_European_ancestry_P_9_10-8_4; KEPI_A_2030883_SM2256.docx-4-Supplementary_Table_5_Association_of_DNA_methylation_CpG_sites_with_social_determinants_of_health_factors_in_survivors_of_African_ancestry_4
Caption: Supplemental Material  Click here for additional data file

Genes (22): AFG2A AHRR ANPEP ATP9A CDKN1A CNTNAP2 F2RL3 GAL3ST3 GFI1 ITGAL LRP5 MYO1G PCDH9 POLK PRDM10 RARA SEMA7A SMIM3 SOCS3 TLCD5 ZNF267 ZNRF2
Column: KEPI_A_2030883_SM2256.docx-3-Supplementary_Table_4_Association_results_in_the_current_study_for_educational_attainment_related_CpG_sites_identified_by_previous_studies_4
Caption: Supplemental Material  Click here for additional data file

Paper: PMC9586655
